Paper: PMC5400584
Gene lists read by software from the paper's tables and supplementary files (Rummagene). Names were converted to human gene symbols, whatever the organism studied; row order is not kept.

Column: oncotarget-08-21290-s003.docx-0-Genes
Caption: in truncations the majority are derived from a single protein (see Figure 2E and **Supplementary Table 6**)
Genes (42): SS18L1 SET RSPO3 KIT EIF3E FHIT NCOA2 MYD88 RUNX1 AKT2 ITK ZNF521 ALK CALR RPN1 HMGA1 ARHGAP26 RANBP2 TCF7L2 TOP1 CCNB1IP1 CD74 LASP1 NPM1 IL2 WIF1 STAT6 HEY1 MDM4 RUNX1T1 POU2AF1 KIAA1549 TPM3 AFDN CEP43 ACVR1 COX6C COL1A1 MTCP1 CSF3R FIP1L1 BTG1

Column: oncotarget-08-21290-s002.docx-0-Genes
Caption: set of oncogenes that were significantly enriched in missense mutations (see Figure 2D and **Supplementary Table 5**)
Genes (16): CDH11 PDGFB FHIT PPP6C RUNX1 PDE4DIP COX6C U2AF1 TCF7L2 BCL2 SNX29 MYD88 FAM131B PIK3CA PML NRG1
